Paper: PMC11363295
Gene lists read by software from the paper's tables and supplementary files (Rummagene). Names were converted to human gene symbols, whatever the organism studied; row order is not kept.

Column: pnas.2320189121.sd01.xlsx-Dataset_S1-Dataset_S1_Differentially_expressed_genes_identified_by_single-cell_sequencing
Genes (2304): ABCA2 ABCB1 ABHD17A ABI1 ABI3 ABRACL ACADVL ACAP2 ACBD6 ACOT9 ACOX3 ACP5 ACSL4 ACTB ACTG1 ACTN4 ACTR1A ACTR1B ACTR2 ACTR3 ADAM10 ADAMTS6 ADAR ADAT2 ADD3 ADGRE5 ADGRG1 ADI1 ADIPOR2 ADK ADRB2 ADRM1 ADSL ADTRP AFAP1L2 AFF4 AFTPH AGFG1 AGPAT5 AGTRAP AHI1 AHNAK AHR AIF1 AIP AK3 AKAP13 AKAP5 AKIP1 AKIRIN2 AKNA AKR1A1 AKR1B1 AKTIP ALDOA ALKBH5 ALOX5AP ALYREF AMD1 AMIGO2 ANAPC1 ANAPC11 ANAPC16 ANAPC5 ANKHD1 ANKLE2 ANKRD10 ANKRD11 ANKRD12 ANKRD13A ANKRD28 ANP32A ANP32B ANTKMT ANXA1 ANXA11 ANXA2 ANXA5 ANXA6 ANXA7 AOAH AP1G1 AP1S2 AP2B1 AP2M1 AP2S1 AP3S1 APBB1IP APLP2 APMAP APOBEC3C APOBEC3G APOBEC3H APOL6 AQP3 ARF1 ARF3 ARF5 ARF6 ARGLU1 ARHGAP15 ARHGAP30 ARHGAP9 ARHGDIA ARHGDIB ARHGEF1 ARHGEF12 ARID4B ARID5B ARIH2 ARL3 ARL4A ARL4C ARL5A ARL6IP1 ARL6IP4 ARL6IP5 ARL8B ARMH1 ARNT ARPC1A ARPC1B ARPC2 ARPC3 ARPC4 ARPC5 ARPC5L ARPP19 ARRDC2 ARSA ASB2 ASH1L ASPH ASXL1 ASXL2 ATF3 ATF5 ATF6B ATG2A ATM ATOX1 ATP13A3 ATP1B1 ATP1B3 ATP2A2 ATP2B4 ATP5F1A ATP5F1B ATP5F1C ATP5F1D ATP5F1E ATP5IF1 ATP5MC1 ATP5MC2 ATP5MC3 ATP5ME ATP5MF ATP5MG ATP5MJ ATP5PF ATP6AP1 ATP6AP2 ATP6V0B ATP6V0C ATP6V0D1 ATP6V0E1 ATP6V1B2 ATP6V1F ATP6V1G1 ATP8A1 ATP8B4 ATRAID ATXN1 AUP1 AURKAIP1 AUTS2 B2M B3GAT3 B3GNT2 B4GALT1 BACC1 BACH1 BACH2 BAD BAG3 BAK1 BANF1 BANP BARX2 BATF BAX BAZ2A BBLN BCAP29 BCAP31 BCAS3 BCAS4 BCL2 BCL2A1 BCL2L11 BCL3 BCL7B BCLAF1 BDP1 BEX3 BHLHE40 BICDL1 BIRC2 BIRC3 BIRC6 BLOC1S1 BLOC1S2 BLOC1S6 BLVRB BMAL1 BMERB1 BNIP3L BRD2 BRD4 BRD7 BRI3 BRK1 BSG BST2 BTAF1 BTG1 BTG2 BTG3 BTLA BUB3 BUD23 BUD31 BZW1 C12orf57 C12orf75 C15orf61 C16orf54 C18orf32 C19orf53 C1orf162 C1orf21 C22orf39 C3orf38 CA5B CACYBP CADM1 CALCOCO2 CALM1 CALM2 CALM3 CALR CAMK1 CAMK2D CAMK4 CANX CAP1 CAPG CAPNS1 CAPZA1 CAPZB CARD16 CARHSP1 CARS1 CASK CASP1 CASP3 CASP8 CAST CASZ1 CAV1 CBLB CBX3 CCDC12 CCDC141 CCDC167 CCDC50 CCDC6 CCDC69 CCDC85B CCL20 CCL3 CCL3L1 CCL4 CCL4L2 CCL5 CCM2 CCND2 CCND3 CCNDBP1 CCNG1 CCNG2 CCNH CCNI CCR5 CCR6 CCR7 CCR8 CD109 CD164 CD177 CD2 CD200 CD226 CD247 CD27 CD28 CD2BP2 CD320 CD38 CD3D CD3E CD3G CD4 CD40LG CD44 CD48 CD5 CD52 CD53 CD55 CD58 CD59 CD6 CD63 CD69 CD7 CD70 CD74 CD79A CD79B CD80 CD81 CD82 CD84 CD8A CD8B CD9 CD96 CD99 CDC14A CDC37 CDC42EP3 CDC42SE1 CDC42SE2 CDK16 CDK2AP2 CDK6 CDKN1A CDKN1B CDKN2A CDKN2C CDKN2D CDR2 CDV3 CEBPB CELF2 CEMIP2 CEP120 CFAP20 CFAP36 CFL1 CFLAR CHCHD2 CHCHD5 CHD3 CHD4 CHI3L2 CHMP1A CHMP2A CHMP2B CHMP4B CHN1 CHPT1 CHST11 CHST12 CHST7 CIAO2A CIAO2B CIB1 CIRBP CISD2 CISD3 CITED2 CKLF CKS2 CLDND1 CLEC2B CLEC2D CLEC7A CLIC1 CLIC3 CLIP1 CLK1 CLNS1A CLPP CLSTN3 CLTA CLTB CLTC CMC1 CMC2 CMIP CMTM3 CMTM6 CMTM7 CMTM8 CNBD2 CNIH1 CNN2 CNOT1 CNOT2 CNOT6L CNPPD1 CNPY2 CNPY3 CNST COG3 COL9A2 COMMD3 COMMD4 COMMD6 COMMD7 COMT COPA COPE COPZ1 COQ10B CORO1A CORO1B CORO7 COTL1 COX16 COX17 COX20 COX4I1 COX5A COX5B COX6A1 COX6B1 COX6C COX7A2 COX7B COX7C COX8A COXFA4 CPM CPNE1 CRADD CREB3L2 CREBRF CREM CRIM1 CRIP1 CRIP2 CRTAM CRTAP CSF1 CSGALNACT2 CSK CSNK1A1 CSNK1D CSNK1G3 CSNK2B CSRNP1 CST7 CTLA4 CTNNA1 CTNNB1 CTPS1 CTSA CTSB CTSC CTSD CTSL CTSS CTSW CTSZ CUL3 CUL9 CUTA CWC15 CXCL13 CXCR3 CXCR4 CXCR6 CYBA CYC1 CYCS CYFIP2 CYLD CYSLTR1 CYTH1 CYTIP DAPK2 DAPP1 DAZAP2 DBF4 DBI DCP2 DCPS DCTN2 DCTN3 DCXR DDHD1 DDIT3 DDOST DDX21 DDX24 DDX39B DDX3X DDX3Y DDX6 DEAF1 DEK DENND2D DERL1 DGKA DGKH DGKZ DGUOK DHRS3 DIRAS3 DLGAP1 DMAC1 DNAJA1 DNAJB1 DNAJB11 DNAJB4 DNAJB6 DNAJC15 DNAJC3 DNM2 DNPH1 DOCK8 DPP7 DR1 DRAP1 DRC8 DTHD1 DUSP1 DUSP10 DUSP16 DUSP2 DUSP4 DUSP5 DYNC1H1 DYNC1LI1 DYNLL1 DYNLRB1 DYNLT1 DYNLT3 DZIP3 EAPP EBI3 ECH1 EDF1 EED EEF1A1 EEF1B2 EEF1G EEIG2 EFCAB14 EFHD2 EGLN1 EHBP1L1 EHMT1 EID1 EIF1 EIF1B EIF2AK2 EIF2AK3 EIF2S3 EIF3E EIF3F EIF3I EIF3J EIF4A1 EIF4A2 EIF4A3 EIF4E EIF4E2 EIF4EBP1 EIF4G1 EIF4G2 EIF4H EIF5 EIF6 ELAPOR1 ELAVL1 ELF1 ELMO1 ELOB ELOVL1 ELOVL5 EMC10 EMC3 EMC6 EMC7 EMD EML4 EMP3 ENC1 ENO1 ENSA ENTPD1 ENY2 EOMES EP300 EPAS1 EPB41 EPC1 EPHB6 EPHX2 EPS15 EPSTI1 ERGIC3 ERH ERLEC1 ERN1 ERP44 ETF1 ETFB ETNK1 ETS1 ETV1 ETV6 ETV7 EVL EWSR1 EXOSC9 EZR F2R F5 FABP5 FAF1 FAM107B FAM110A FAM174C FAM177A1 FAM184A FAM32A FAM3C FAM53B FANK1 FAS FASLG FAU FBLN7 FBRS FBXO32 FBXO6 FBXO7 FCMR FCRL3 FERMT3 FGFBP2 FHIT FIBP FIP1L1 FIRRM FIS1 FKBP1A FKBP4 FKBP5 FKBP8 FLNA FLNB FLT3LG FMNL1 FNBP1 FNDC3B FNDC9 FOS FOSB FOSL2 FOXN3 FOXO1 FOXP1 FOXP3 FPGS FRMD4B FTH1 FTL FURIN FUS FUT8 FXYD1 FXYD2 FXYD5 FXYD7 FYB1 FYN FZD3 G0S2 G3BP2 G6PD GABARAP GABARAPL1 GABPB1 GADD45A GADD45B GADD45G GADD45GIP1 GALM GALNT1 GALNT11 GALNT2 GAPDH GATA3 GBP1 GBP2 GBP4 GBP5 GCHFR GCNT1 GDE1 GDI2 GEM GET3 GFI1 GFOD1 GGA1 GGA2 GID8 GIMAP1 GIMAP4 GIMAP5 GIMAP7 GK GLCCI1 GLIPR1 GLIPR2 GLRX GLS GLUD1 GLUL GMDS GMFG GNA12 GNA13 GNA15 GNAI2 GNAS GNB1 GNB2 GNG2 GNG4 GNG5 GNG8 GNL1 GNLY GNPTAB GOLGA4 GOLGA7 GOLGA8B GOLGB1 GOLIM4 GOLT1B GPATCH2L GPCPD1 GPHN GPI GPR137B GPR183 GPR65 GPRIN3 GPX4 GRAMD1A GRAMD2B GRB2 GRINA GRK2 GRSF1 GSDMD GSPT1 GSTK1 GSTO1 GSTP1 GTF3C1 GTF3C6 GUK1 GYG1 GYPC GZMA GZMB GZMH GZMK GZMM H1-10 H1-2 H1-3 H1-4 H2AJ H2AX H2AZ1 H2AZ2 H3-3A H3-3B H4C3 HACD1 HACD4 HADHB HAPLN3 HAVCR2 HBS1L HCLS1 HCST HDAC1 HDAC7 HDGF HDIP1 HDLBP HEBP2 HECTD1 HERC5 HERPUD1 HERPUD2 HES4 HIF1A HINT1 HIPK2 HIVEP1 HIVEP3 HLA-A HLA-B HLA-C HLA-DMA HLA-DPA1 HLA-DPB1 HLA-DQA1 HLA-DQA2 HLA-DQB1 HLA-DRA HLA-DRB1 HLA-DRB5 HLA-E HLA-F HM13 HMGB1 HMGB2 HMGN1 HMGN2 HMGN3 HMGXB3 HMOX1 HNRNPA1 HNRNPA2B1 HNRNPA3 HNRNPC HNRNPD HNRNPDL HNRNPF HNRNPH3 HNRNPK HNRNPL HNRNPLL HNRNPM HNRNPR HNRNPU HNRNPUL1 HOPX HOXB2 HP1BP3 HPGD HPRT1 HPSE HS3ST3B1 HSBP1 HSD17B10 HSP90AA1 HSP90AB1 HSP90B1 HSPA1A HSPA1B HSPA5 HSPA6 HSPA8 HSPA9 HSPB1 HSPD1 HSPE1 HSPH1 HTATIP2 HUWE1 ICA1 ICAM2 ICAM3 ICOS ID2 ID3 IDH2 IDI1 IDS IER2 IFI16 IFI27 IFI27L2 IFI35 IFI6 IFIT2 IFIT3 IFITM1 IFITM10 IFITM2 IFITM3 IFNAR2 IFNG IFNGR1 IFRD1 IGF2R IGFBP4 IGFL2 IGFLR1 IK IKZF2 IKZF3 IKZF4 IL10RA IL12RB1 IL12RB2 IL18R1 IL1R1 IL1R2 IL21 IL21R IL2RA IL2RB IL2RG IL32 IL6ST IL7R ILF3 ING3 INPP5D INPP5F INSIG1 IP6K2 IQGAP1 IQGAP2 IRAG2 IRF1 IRF2BP2 IRF4 IRF9 IRS2 ISCA1 ISCU ISG15 ISG20 ISOC1 IST1 ITGA1 ITGA4 ITGAE ITGAL ITGB1 ITGB2 ITGB7 ITK ITM2A ITM2C ITPKB ITPRIP ITSN2 IVNS1ABP IZUMO4 JAK1 JAK3 JAML JARID2 JMJD4 JMJD6 JMY JOSD2 JPT1 JTB JUN JUNB JUND KAT2B KAT6B KCNAB2 KCTD20 KCTD9 KDELR1 KDM2A KDM2B KDM5A KDM5B KGD4 KHDRBS1 KIAA0319L KIF5B KIR2DL4 KLF10 KLF2 KLF3 KLF6 KLHL2 KLRB1 KLRC1 KLRC2 KLRC3 KLRC4 KLRD1 KLRG1 KLRK1 KMT2A KPNA2 KRAS KRT86 LACTB LAG3 LAGE3 LAIR2 LAMP1 LAMTOR1 LAMTOR4 LAMTOR5 LANCL2 LAP3 LAPTM4A LAPTM4B LAPTM5 LASP1 LAT LAYN LBH LBR LCK LCP1 LCP2 LDHA LDHB LDLR LDLRAD4 LEF1 LEPROT LGALS1 LGALS3 LGALS9 LGMN LHFPL6 LIMA1 LIMD2 LIME1 LIMS1 LIMS2 LITAF LMAN1 LMAN2 LMNA LMNB1 LNPEP LPXN LRBA LRP10 LRPAP1 LRRC32 LRRC37B LRRFIP2 LRRN3 LSM1 LSM14A LSM2 LSM3 LSM7 LSM8 LSP1 LST1 LTA LTAP1 LTB LY6E LY75 LY96 LYAR LYPLA1 LYSMD2 LYST M6PR MACF1 MACO1 MACROH2A1 MAD2L2 MAF MAF1 MAGEH1 MAL MALT1 MAML2 MAN1A1 MAN1A2 MANBA MAP1LC3A MAP1LC3B MAP2K2 MAP3K1 MAP3K14 MAP3K2 MAP3K5 MAP3K8 MAP4 MAP4K1 MAP4K3 MAP7D1 MAPK1IP1L MAPK6 MAPKAPK2 MAPRE1 MAPRE2 MAST4 MAT2B MATK MAZ MBD2 MBNL1 MBOAT7 MCL1 MCM5 MCM6 MCOLN2 MCRIP1 MCTP2 MDFIC MDH1 MDH2 MDM2 MEAF6 MED15 MEF2D MESD METRNL METTL8 MFHAS1 MFSD6 MGAT1 MGAT4A MICAL2 MICOS10 MICOS13 MIEN1 MIF MIS18BP1 MKNK2 MLF1 MLF2 MOB1A MOB4 MORC3 MPC2 MPG MPST MRPL10 MRPL36 MRPL41 MRPL47 MRPL51 MRPL52 MRPL54 MRPS12 MRPS21 MRPS34 MRPS6 MRPS7 MS4A1 MS4A6A MSI2 MSN MSRA MT-ATP8 MT-CO1 MT-CO3 MT-CYB MT-ND1 MT-ND2 MT-ND3 MT-ND4 MT-ND5 MT-ND6 MT1E MT1F MT1G MT1H MT1X MT2A MTCH1 MTDH MTFP1 MTHFD2 MTPN MTSS1 MVP MX1 MXRA7 MYADM MYC MYCBP2 MYDGF MYH9 MYL12A MYL6 MYL6B MYO1E MYO1F MYO1G MYO5A MYO7A MYO9B MZB1 MZT2B NAA25 NAA50 NAB1 NABP2 NACA NAMPT NAP1L1 NAP1L4 NAPA NAPG NASP NBL1 NBPF15 NCALD NCBP3 NCDN NCF1 NCF4 NCKAP1L NCOA3 NCOA7 NCOR1 NCOR2 NCR3 NDFIP1 NDFIP2 NDUFA1 NDUFA11 NDUFA12 NDUFA13 NDUFA2 NDUFA3 NDUFA6 NDUFA7 NDUFAB1 NDUFAF8 NDUFB1 NDUFB11 NDUFB2 NDUFB4 NDUFB7 NDUFB8 NDUFB9 NDUFC1 NDUFC2 NDUFS6 NDUFS7 NDUFS8 NDUFV1 NDUFV2 NECAP2 NEDD9 NELFCD NELL2 NETO2 NEU1 NFAT5 NFATC1 NFATC2 NFE2L2 NFIL3 NFKB1 NFKBIA NFKBIB NFKBIZ NHERF1 NHP2 NIBAN1 NICOL1 NIN NINJ1 NINJ2 NKG7 NMB NME1 NME3 NOL7 NONO NOP10 NOP58 NOSIP NPC2 NPDC1 NPM1 NPTN NR1D1 NR1D2 NR1H2 NR3C1 NR4A2 NR4A3 NRBP1 NRDC NSD3 NT5C NT5C3A NUCB1 NUCB2 NUCLEOLIN NUDC NUDT1 NUDT21 NUDT4 NUDT5 NUMA1 NUP58 NUTF2 NXT1 OAS1 OASL OAZ1 ODC1 OGA OPTN ORMDL3 OS9 OSBPL8 OSER1 OTUB1 OTUD4 OTUD5 OTULIN OXNAD1 P2RY10 P2RY8 P4HB PABPC1 PACSIN2 PAG1 PAIP2 PAK2 PAM PAPOLA PARD6G PARK7 PARP1 PARP8 PARVG PASK PAXX PBDC1 PBX4 PBXIP1 PCED1B PCGF5 PCIF1 PDCD1 PDCD4 PDCD6 PDCL3 PDE3B PDE4D PDE7B PDIA3 PDIA6 PDLIM4 PDZD8 PEA15 PEBP1 PECAM1 PELI1 PER1 PERP PET100 PFDN1 PFDN4 PFDN5 PFKFB3 PFKP PFN1 PGAM1 PGK1 PGLS PGM2L1 PHACTR2 PHF19 PHIP PHLDA1 PHLDA2 PHPT1 PHTF1 PHTF2 PHYKPL PIGT PIK3CG PIK3IP1 PIK3R1 PIM1 PIM2 PIM3 PIN1 PIP5K1B PITPNC1 PJA2 PKIA PKM PLAAT2 PLAAT3 PLAAT4 PLAC8 PLCL1 PLCXD2 PLD3 PLEK PLEKHA2 PLIN2 PLK3 PLP2 PLPP1 PLPP5 PLSCR1 PMAIP1 PMCH PMEPA1 PMF1 PMVK PNISR PNN PNP PNPLA2 POLD4 POLDIP3 POLR2A POLR2E POLR2G POLR2I POLR2J POLR2L POMP POMT1 PON2 PON3 POU2AF1 POU2F2 PPA1 PPDPF PPIA PPIB PPIF PPM1G PPP1CA PPP1CC PPP1R10 PPP1R12A PPP1R14B PPP1R15A PPP1R16B PPP1R18 PPP1R2 PPP1R7 PPP2CA PPP2R1A PPP2R5C PPP4C PPP4R2 PPP4R3A PPP6R1 PPP6R2 PRDM1 PRDM2 PRDX1 PRDX2 PRDX3 PRDX4 PRDX5 PRDX6 PRELID1 PREX1 PRF1 PRKAR1A PRKCA PRKCH PRKCQ PRKCSH PRKD2 PRKX PRMT1 PRMT3 PRNP PRP4K PRPF40A PRR13 PRRC2A PRRC2C PRXL2C PSAP PSENEN PSIP1 PSMA1 PSMA2 PSMA3 PSMA4 PSMA5 PSMA6 PSMA7 PSMB1 PSMB10 PSMB2 PSMB3 PSMB4 PSMB6 PSMB7 PSMB8 PSMB9 PSMC1 PSMC3 PSMC4 PSMC5 PSMD11 PSMD13 PSMD14 PSMD2 PSMD3 PSMD4 PSMD7 PSMD8 PSME1 PSME2 PSME4 PSMF1 PSTPIP1 PTBP1 PTGER2 PTGER4 PTMS PTPN1 PTPN11 PTPN13 PTPN22 PTPN4 PTPN6 PTPN7 PTPRA PTPRC PTPRCAP PTPRE PTPRJ PTRHD1 PTTG1 PUF60 PVALB PXK PYCARD PYHIN1 QPRT RAB10 RAB11A RAB11B RAB11FIP1 RAB1A RAB1B RAB27A RAB2A RAB33A RAB5A RAB5C RAB5IF RAB7A RAB8B RAB9A RABAC1 RABGAP1L RABIF RAC1 RAC2 RACK1 RAD21 RAD23B RAF1 RALA RALGAPA1 RALGDS RALY RAMAC RAN RANBP1 RANBP2 RANBP9 RANGAP1 RAP1A RAP1GDS1 RAPGEF1 RAPGEF6 RASA2 RASAL3 RASGRP1 RASGRP2 RASSF1 RASSF5 RB1CC1 RBBP4 RBBP6 RBBP7 RBCK1 RBM3 RBM38 RBM42 RBM8A RBPJ RBX1 RC3H1 RDH10 REEP5 REL RELB RER1 RERE REST REXO2 RFTN1 RGCC RGS1 RGS10 RGS16 RGS2 RHBDD2 RHEB RHOA RHOB RHOC RHOG RHOH RIC8A RILPL2 RIN3 RIOK3 RMND5A RNASEK RNASET2 RNF10 RNF114 RNF115 RNF125 RNF145 RNF167 RNF181 RNF187 RNF19A RNF213 RNF7 RNMT RNPS1 ROCK1 ROMO1 RORA RPL10 RPL10A RPL11 RPL12 RPL13 RPL13A RPL14 RPL17 RPL18 RPL18A RPL19 RPL21 RPL22 RPL23 RPL23A RPL24 RPL26 RPL27 RPL27A RPL28 RPL29 RPL3 RPL30 RPL31 RPL32 RPL34 RPL35 RPL35A RPL36 RPL36A RPL37 RPL37A RPL38 RPL39 RPL4 RPL41 RPL5 RPL7 RPL8 RPL9 RPLP0 RPLP1 RPLP2 RPN1 RPN2 RPP21 RPS10 RPS11 RPS12 RPS13 RPS14 RPS15 RPS15A RPS16 RPS17 RPS18 RPS19 RPS19BP1 RPS2 RPS20 RPS21 RPS23 RPS25 RPS26 RPS27 RPS27A RPS27L RPS28 RPS29 RPS3 RPS3A RPS4X RPS4Y1 RPS5 RPS6 RPS6KA5 RPS8 RPS9 RPSA RRAGC RTCB RTF1 RTKN2 RTRAF RUNX2 RUNX3 RYBP S100A10 S100A11 S100A4 S100A6 S100PBP S1PR1 S1PR5 SAMD3 SAMHD1 SAMSN1 SAP18 SAR1A SAR1B SARDH SASH3 SAT1 SBDS SBNO1 SCAMP2 SCAND1 SCP2 SDC4 SDF2L1 SDF4 SDHA SDHC SEC11A SEC11C SEC13 SEC14L1 SEC61B SEC61G SECISBP2L SEL1L SELENOH SELENOK SELENOS SELENOT SELENOW SELL SELPLG SEM1 SEMA4A SEMA4D SEPHS2 SEPTIN11 SEPTIN6 SEPTIN7 SEPTIN9 SERBP1 SERF2 SERINC1 SERINC5 SERP1 SERP2 SERPINB1 SERPINB9 SERPINH1 SERTAD1 SERTAD3 SESN3 SET SETD2 SETD7 SF3A1 SF3B1 SF3B2 SF3B4 SF3B6 SFPQ SFT2D1 SFXN1 SGK1 SGMS1 SGPP2 SGTB SH2D1A SH2D2A SH3BGRL SH3BGRL3 SH3BP1 SH3GLB1 SH3KBP1 SH3TC1 SH3YL1 SHISA5 SHKBP1 SHMT2 SIAH2 SIRPG SIRT2 SIT1 SIVA1 SKA2 SKAP1 SKIL SKP1 SLA SLA2 SLAMF1 SLAMF7 SLBP SLC12A6 SLC16A1 SLC1A4 SLC1A5 SLC25A3 SLC25A38 SLC25A46 SLC25A5 SLC27A2 SLC2A3 SLC2A8 SLC30A1 SLC35E3 SLC35F2 SLC38A1 SLC38A2 SLC39A10 SLC3A2 SLC44A2 SLC5A3 SLC5A6 SLC6A6 SLC75A1 SLC7A5 SLC9A9 SLF1 SLFN5 SLIRP SLTM SLU7 SMAD7 SMAP2 SMARCA2 SMARCA5 SMARCD1 SMARCE1 SMC3 SMC4 SMC5 SMCO4 SMDT1 SMG1 SMIM43 SMIM7 SMS SNAP23 SNAP47 SNRNP200 SNRPB SNRPC SNRPD1 SNRPE SNU13 SNX17 SNX18 SNX3 SNX5 SNX9 SOCS1 SOD1 SOD2 SON SORL1 SOX4 SP100 SP140 SPAG9 SPATA13 SPATS2L SPCS1 SPN SPOCK2 SPPL2A SPRY1 SPTAN1 SPTBN1 SPTY2D1 SQLE SQOR SQSTM1 SRA1 SREBF2 SRGAP3 SRGN SRI SRM SRP14 SRPRA SRRM2 SRRT SRSF10 SRSF2 SRSF3 SRSF4 SRSF5 SRSF7 SRSF9 SSH1 SSNA1 ST13 ST3GAL1 ST8SIA1 ST8SIA4 STAM STARD7 STAT1 STAT3 STAT5A STAT5B STAU1 STIM2 STING1 STIP1 STK17A STK17B STK24 STK38L STMN1 STMP1 STOM STRAP STT3B STUB1 STX11 STXBP2 SUB1 SUCO SUMO1 SUMO2 SUMO3 SUN2 SUPT5H SURF4 SUZ12 SYAP1 SYNE1 SYNE2 SYNGR2 SYNJ2 SYT11 SYTL3 TAB2 TACC1 TADA3 TAF15 TAGAP TAGLN2 TALDO1 TANK TAP1 TAP2 TAPBP TAX1BP1 TBC1D4 TBC1D8 TBCB TBCD TBX21 TC2N TCAF2 TCEA1 TCF25 TCF7 TCIRG1 TECR TENT4B TENT5C TERF1 TERF2IP TESC TFDP1 TFRC TGFB1 TGFBR3 TGOLN2 THADA THEM4 THEMIS THRAP3 TIAM1 TICAM1 TIFA TIGIT TIMP1 TIPARP TIPRL TKT TLE5 TLK1 TLN1 TM2D3 TM9SF2 TMBIM4 TMBIM6 TMC6 TMCO1 TMED10 TMED3 TMED9 TMEM107 TMEM109 TMEM123 TMEM134 TMEM14B TMEM14C TMEM160 TMEM167A TMEM179B TMEM205 TMEM208 TMEM219 TMEM243 TMEM256 TMEM258 TMEM50A TMEM59 TMEM70 TMEM9 TMEM9B TMF1 TMPO TMSB10 TMSB4X TMUB1 TMX1 TMX4 TNF TNFAIP3 TNFAIP8 TNFRSF14 TNFRSF18 TNFRSF1B TNFRSF25 TNFRSF4 TNFRSF9 TNFSF4 TNFSF8 TNFSF9 TNIK TNIP1 TNIP2 TNIP3 TNS3 TOB1 TOLLIP TOMM5 TOMM6 TOMM7 TOR1AIP2 TOX TOX2 TP53INP1 TPI1 TPM3 TPM4 TPP1 TPR TPT1 TRA2A TRA2B TRABD2A TRADD TRAF1 TRAF3 TRAF3IP3 TRAF4 TRAF5 TRAM1 TRAPPC1 TRAPPC2L TRAPPC3 TRAPPC5 TRAT1 TRIB1 TRIB2 TRIM26 TRIM28 TRMT112 TRPC4AP TRPS1 TSC22D1 TSC22D3 TSC22D4 TSEN54 TSHZ2 TSPAN14 TSPAN17 TSPAN5 TSPO TSPYL2 TTC39C TTC7A TTN TUBA1A TUBA1B TUBA1C TUBA4A TUBB2A TUBB4B TUFM TUT7 TWF2 TXN TXNDC11 TXNDC12 TXNDC17 TXNIP TXNL4A TXNRD1 TYMP TYROBP U2AF1L4 U2AF2 UBA52 UBALD2 UBAP1 UBB UBC UBE2A UBE2B UBE2D2 UBE2D3 UBE2E3 UBE2F UBE2K UBE2L3 UBE2L6 UBE2N UBE2S UBE2V1 UBE2Z UBL5 UCP2 UFC1 UFD1 UGP2 UHMK1 UHRF2 UNC119 UPP1 UQCR10 UQCR11 UQCRC1 UQCRC2 UQCRFS1 UQCRH UQCRQ URM1 USP11 USP12 USP15 USP22 USP24 USP47 USP48 USP7 UTS2 UXS1 UXT VAMP2 VAMP5 VAMP8 VASP VAV3 VCAM1 VCP VCPIP1 VDAC1 VDR VIM VMA21 VOPP1 VPS13C VPS25 VPS28 VPS37B VSIR VTI1B WARS1 WAS WASF2 WASHC1 WBP1 WBP11 WDFY1 WDR1 WDR54 WDR83OS WHAMM WHRN WIPF1 WIPF3 WIPI2 WNK1 WSB1 WSB2 WTAP XAF1 XBP1 XCL1 XCL2 XRCC5 XRCC6 XRN1 YARS1 YBX3 YIF1A YIF1B YIPF3 YIPF5 YPEL2 YPEL3 YPEL5 YTHDC1 YWHAB YWHAH YWHAQ YWHAZ YY1AP1 ZAP70 ZBED2 ZBP1 ZBTB1 ZBTB10 ZBTB24 ZBTB32 ZBTB38 ZBTB43 ZBTB7A ZC2HC1A ZC3H12A ZC3H12D ZC3H15 ZC3H7A ZCCHC2 ZCRB1 ZDBF2 ZDHHC24 ZEB1 ZEB2 ZFAND5 ZFP36 ZFP36L1 ZFP36L2 ZFP91 ZMAT3 ZMYM2 ZNF106 ZNF207 ZNF292 ZNF331 ZNF580 ZNF655 ZNF683 ZNF706 ZNHIT1 ZNRF1 ZNRF2 ZYX

Column: pnas.2320189121.sd03.xlsx-Dataset_S3-Unnamed_1
Genes (1501): A4GNT ABCA12 ABCA13 ABCA4 ABCA9 ABCB1 ABCB11 ABCC10 ABCC11 ABCC12 ABCC4 ABCC9 ABHD12B ABHD4 ABRA ACAN ACAP1 ACBD5 ACD ACOT8 ACP4 ACSL6 ACSM1 ACSM4 ACTA2 ACTL9 ACTMAP ACTR5 ACVR1 ADAM10 ADAM12 ADAM18 ADAM29 ADAMTS10 ADAMTS13 ADAMTS15 ADAMTS19 ADAMTS6 ADAMTS7 ADAMTSL2 ADCY1 ADCY4 ADCY8 ADGRB3 ADGRD1 ADGRL2 ADGRL3 ADGRV1 ADH1A ADIG ADPRH ADRA2A AGAP4 AGBL3 AGMO AGRN AHI1 AJM1 AK5 AK7 AKAP6 AKNA ALAD ALB ALDH1A2 ALDOB ALG14 ALK AMDHD1 AMPH ANGPT1 ANK3 ANKFN1 ANKRD11 ANKRD18A ANKRD2 ANKRD26 ANKRD62 ANKS1B ANO6 AOAH AP3B2 AP5Z1 APC APC2 AQP2 ARFGEF1 ARHGAP29 ARHGAP31 ARHGAP33 ARHGAP5 ARHGAP6 ARHGEF17 ARHGEF28 ARHGEF33 ARHGEF4 ARID1B ARPP21 ARSF ASAH2 ASB11 ASTL ASTN1 ASTN2 ASXL3 ATG9B ATP12A ATP13A5 ATP2B2 ATP6V0A2 ATP6V1H ATP8B1 ATP9A AURKC BAG5 BAGE4 BAHCC1 BAIAP3 BAZ1B BAZ2A BCAM BCAN BCAS1 BCAS3 BCL11A BCL6 BCL6B BCORL1 BDKRB2 BEND2 BEND4 BEST2 BEX1 BLTP1 BLZF1 BMPR2 BNC1 BNIP5 BRAF BRCA2 BRINP2 BRINP3 BTNL8 BTNL9 C10orf71 C11orf87 C16orf82 C1QL2 C1QTNF7 C1QTNF8 C20orf203 C2CD2 C2orf69 C2orf78 C3 C3orf52 C6 C7 C8A CA6 CACNA1A CACNA1B CACNA1G CACNA1I CACNA2D1 CACNA2D2 CACNG2 CACNG3 CALCR CAMKV CAMSAP3 CANX CAPN12 CAPN9 CAPZA3 CARD11 CASZ1 CATSPER1 CATSPERG CATSPERQ CATSPERT CAVIN2 CBY2 CCDC112 CCDC121 CCDC33 CCDC6 CCL13 CCL26 CCL5 CCN2 CCT5 CD101 CD163L1 CD177 CD200 CD207 CD300E CD5 CD8B CD96 CDADC1 CDC14A CDC6 CDC7 CDH1 CDH10 CDH12 CDH13 CDH15 CDH18 CDH23 CDH4 CDH6 CDH7 CDH9 CDHR4 CDK14 CDSN CEACAM16 CEACAM20 CEACAM5 CECR2 CELF6 CELSR3 CEMIP CENPE CEP128 CEP162 CEP97 CFAP300 CFAP46 CFAP54 CFAP61 CFAP65 CFAP70 CFTR CGNL1 CHD5 CHGB CHRNA2 CHRNA4 CHRNA6 CHRNA7 CHRNA9 CHRNB2 CHRNB4 CKS1B CLCN1 CLCNKB CLDN11 CLDN14 CLDN18 CLIP2 CLK3 CLRN1 CMYA5 CNDP1 CNGA1 CNGB3 CNOT1 CNOT9 CNTN4 CNTN6 CNTNAP2 CNTNAP3B COCH COL11A1 COL12A1 COL13A1 COL14A1 COL15A1 COL17A1 COL1A2 COL22A1 COL24A1 COL4A2 COL4A5 COL5A1 COL5A3 COL6A5 COL9A1 COMMD10 CORIN CORO2A CP CPA3 CPAMD8 CPB1 CPE CPED1 CPLANE1 CPLX3 CPNE4 CPNE9 CPO CPPED1 CPS1 CPZ CR1 CR2 CRB1 CRHR2 CRYBG2 CSGALNACT2 CSMD1 CSMD2 CSMD3 CSN2 CSNK1E CTAGE1 CTDNEP1 CTDSP2 CTPS1 CTSV CTTNBP2NL CUL4A CUL5 CYB5R4 CYBB CYFIP1 CYFIP2 CYP1B1 CYP2A13 CYP2A7 CYP2J2 CYP4F11 CYP4F12 CYP4F2 CYP4F3 CYP4F8 CYP4V2 CYP4Z1 CYP7B1 CYP8B1 CYTIP DAPP1 DBN1 DCAF1 DCAF8L2 DCDC2 DCHS2 DCN DCSTAMP DCTN5 DDI1 DDX43 DENND1C DEPP1 DEPTOR DEUP1 DGKE DIAPH3 DISC1 DISP3 DKK3 DLEC1 DLG2 DLG3 DMBT1 DNAAF4 DNAH1 DNAH10 DNAH11 DNAH14 DNAH17 DNAH3 DNAH5 DNAH6 DNAH9 DNAI7 DNAJC13 DNASE1L3 DNASE2 DNER DNTT DOCK3 DPP10 DPT DRC7 DRD2 DRD3 DSC1 DSC2 DSC3 DSCAM DSE DSG4 DSP DUOXA1 DYSF DZANK1 EBLN1 EBLN2 ECE1 ECE2 ECT2L EDC4 EEF1AKMT3 EFCAB12 EFHD2 EFTUD2 EGFR EIF2AK4 EIF3A EIF4ENIF1 ELAVL3 ELFN1 ELMO1 ELOVL4 EMD ENTREP3 EPB41L1 EPHA2 EPHA6 EPHB3 EPOP EPYC ERAP2 ERBB4 ERC2 ERCC6L2 ERG ERICH1 ERICH3 ERVMER34-1 ESPN ESYT3 ETS1 EVA1A EVI5L EXOC2 EXOC7 EXOSC10 EXPH5 EYS EZHIP F13A1 FAHD1 FAM110D FAM131B FAM135B FAM13C FAM169A FAM170A FAM170B FAM171A1 FAM171B FAM186A FAM187A FAM221A FAM234A FANCC FAT1 FAT2 FAT4 FBN3 FBXO11 FBXO39 FBXO40 FBXW9 FCAR FCGBP FCRL3 FCRL6 FES FFAR3 FGA FGD6 FGFBP1 FGFR2 FHAD1 FHIP1A FLG2 FLNB FLNC FLT1 FMN2 FMNL1 FOXA3 FOXD4L4 FRAS1 FREM1 FREM3 FRY FSIP2 FTCD FTO FUCA1 FURIN FXYD1 FXYD4 FYTTD1 GABPB1 GABRA2 GABRB2 GABRB3 GABRG2 GALNT10 GALNT8 GALNTL6 GART GATA6 GATAD2B GBP6 GCC1 GCFC2 GCM1 GDA GDAP1L1 GDPD4 GHR GK2 GLB1L2 GLI2 GLIPR1 GLT6D1 GLYATL1 GMIP GML GNA12 GNA14 GNPTAB GOLGA6L2 GOLGA8J GP6 GPC5 GPC6 GPLD1 GPR132 GPR171 GPR174 GPR25 GPR50 GPR87 GRAMD1C GRIA1 GRIA4 GRID2 GRID2IP GRIK1 GRIN2A GRIN2C GRIN3A GRIP1 GRM3 GRM4 GRM6 GRM7 GSTM5 GSTO1 GSTO2 GTF2F1 GTSF1L GZMB HABP4 HAPLN1 HAPLN3 HAS1 HCFC1 HCK HCN3 HDC HDHD2 HECTD4 HECW1 HECW2 HELB HERC1 HERPUD1 HEXD HGD HGF HIVEP1 HLCS HMCN1 HMCN2 HMMR HNF4A HNRNPL HOXA2 HOXC11 HOXD4 HPS3 HRAS HRG HRNR HS3ST4 HSPG2 HTR3A HTR3D HTR3E HTT HYDIN IFNAR2 IFNG IGF1 IGFBPL1 IGLL1 IGSF1 IGSF8 IL17RA IL17RC IL1R1 IL1R2 IL20RA IL21R IL27 IL27RA IL36B IL36RN IMPA2 INHA INHBA INSIG1 INSL3 INSRR INSYN2A INTS5 INTS7 INTU IQCF2 IQGAP2 IRAG1 IRAK2 IRF3 IRGC ISCA2 ITFG2 ITGA2B ITGA4 ITGA7 ITGA8 ITIH5 ITPKC ITPR1 ITPRID1 ITSN2 JAKMIP1 JCAD JPH2 KALRN KCNB1 KCNB2 KCNH5 KCNK1 KCNMA1 KCNT1 KCNV1 KCP KCTD16 KCTD8 KDM5B KDR KIAA1549L KIAA2012 KIF13B KIF19 KIF2C KIF4B KIF6 KIR2DS4 KIR2DS5 KLC4 KLHL15 KLK8 KLK9 KLKB1 KNG1 KNL1 KPTN KRT18 KRT20 KRT23 KRT25 KRT26 KRT28 KRT31 KRT32 KRT4 KRT80 KRTAP5-11 KTN1 L1TD1 L3MBTL1 L3MBTL3 LAMA3 LAMC3 LARGE1 LARP1 LARP6 LCAT LCE5A LCOR LCT LDLRAD4 LEFTY2 LEPR LEUTX LFNG LGSN LIFR LIG1 LILRA6 LILRB4 LINGO4 LIPM LMAN1L LMX1A LPAR4 LPIN3 LRBA LRCOL1 LRFN2 LRP1 LRP10 LRP1B LRP2 LRP2BP LRRC32 LRRC39 LRRC46 LRRC66 LRRC74B LURAP1L LY6K MACF1 MAGEA8 MAGEB1 MAGEB5 MAGEC2 MAGEL2 MAGI2 MALRD1 MAMDC2 MAN1A1 MANSC4 MAOA MAP3K5 MAPK13 MAPRE1 MARK1 MARK3 MAST1 MBD5 MCM2 MCMDC2 MCPH1 MCUR1 MDGA1 ME3 MED12L MED13 MED25 MEF2D MEFV MEGF8 MEI1 MEIOSIN MEP1B MET MGA MGAM MICB MLH1 MLLT6 MLXIPL MMP1 MMP12 MMS19 MMS22L MNDA MOK MORC1 MPG MPO MPP4 MROH2B MROH7 MRPL46 MRPS25 MRTFB MSH5 MSMO1 MSTN MTCL1 MTMR11 MTMR4 MTUS2 MUC12 MUC16 MUC19 MUC2 MUC4 MUC5AC MUC5B MUSK MXRA5 MYH1 MYH15 MYH2 MYH4 MYLK MYO15A MYO1A MYO1C MYO6 MYO7A MYO7B MYO9A MYOCD MYOF MYOM3 N4BP2L2 NAA60 NACA2 NACC1 NALCN NAV3 NCAN NCAPD2 NCLN NCOA2 NCOA6 NCSTN NDNF NDST4 NDUFA9 NDUFAF5 NEB NECTIN3 NEDD4L NEFM NEK11 NEK4 NEK5 NELL2 NF1 NF2 NFIL3 NFKBIE NHEJ1 NIN NIPSNAP3A NIT2 NLGN1 NLGN4X NLRC3 NLRC4 NLRP11 NLRP12 NLRP2 NLRP4 NLRP8 NLRP9 NOL6 NONO NOS1 NOS3 NPAS3 NPAS4 NPDC1 NPHP1 NPIPA2 NQO2 NR4A1 NRAP NRK NRP1 NRROS NRXN1 NRXN2 NUMB NUP153 NUP188 NUP210 NUP214 NWD1 NYAP2 OBP2B OBSCN OCM2 ODAD2 ODAD3 ODAM OGDHL OLFML2A ONECUT2 OPRL1 OPRPN OR10G3 OR10G8 OR10G9 OR10H3 OR10K2 OR10Q1 OR11L1 OR13A1 OR13C8 OR14A2 OR14K1 OR1A1 OR1G1 OR1J1 OR1L6 OR1L8 OR1N2 OR2A25 OR2A7 OR2AK2 OR2B11 OR2C1 OR2G3 OR2J3 OR2L2 OR2L8 OR2M2 OR2T1 OR2V1 OR4D1 OR4D10 OR4M1 OR4M2 OR4Q2 OR51F1 OR51S1 OR51T1 OR52L1 OR52M1 OR5D18 OR5K3 OR5M3 OR6B1 OR6B3 OR7G2 OR8J3 OR8S1 OR9A4 OR9K2 OR9Q1 OSBPL5 OSR2 OTOF OTOG P2RX5 P2RX6 PAK4 PAK5 PALB2 PALD1 PAM PANX2 PAPPA2 PARP12 PARP4 PARP8 PASD1 PATJ PCDH12 PCDH15 PCDH20 PCDHA11 PCDHA13 PCDHA3 PCDHA5 PCDHA6 PCDHA8 PCDHAC1 PCDHAC2 PCDHB3 PCDHB4 PCDHB5 PCDHB8 PCDHGA5 PCDHGA8 PCDHGB5 PCED1A PCED1B PCK1 PCLO PCSK1 PCSK7 PCTP PDCD6IP PDE1C PDE8B PDPN PDZD2 PEAK1 PEG3 PEX19 PGAP3 PGGHG PGK2 PHACTR4 PHKA1 PHLDB2 PHOX2B PHRF1 PHTF2 PICK1 PIEZO2 PIGR PIGV PIK3C2A PIK3R4 PITPNM1 PITRM1 PKD1L2 PKHD1L1 PLA2G2F PLA2G4E PLA2R1 PLAG1 PLB1 PLCE1 PLCG1 PLCH1 PLEK2 PLEKHG5 PLEKHH2 PLIN5 PLSCR2 PLXNA4 PLXNB1 PNLIP PNLIPRP1 PNMA8A PNPLA5 PODXL2 POLD1 POLDIP3 POLE POLG2 POLQ POM121L2 PON3 POP4 POTEB3 POTEC POTED PPARGC1A PPIC PPP2R2C PPP2R3A PPP2R5A PPP3CA PPP4R3B PRAMEF10 PRB3 PRB4 PRDM15 PRDM16 PRDM9 PREPL PRH2 PRKACG PRKG2 PRMT9 PROKR1 PROKR2 PROX1 PRR14L PRR23C PRR36 PRR5-ARHGAP8 PRRC2C PRRG3 PRSS1 PRSS22 PRSS27 PRSS38 PRX PSME4 PTGFR PTGFRN PTGS2 PTH2R PTPRB PTPRC PTPRE PTPRF PTPRK PTPRT PWWP3B PXDNL PYROXD2 PZP QSER1 R3HDM2 RAB11FIP5 RAB27B RAB3IP RABGGTA RAD21L1 RANBP17 RAP1B RAPGEF2 RASGRF2 RASGRP1 RB1CC1 RBM47 RBP3 RCSD1 RDH10 REC114 REG1B REG3A RELN RERE RFX1 RGPD3 RGS10 RGS12 RGS22 RGS7 RHPN1 RIMBP2 RIMS2 RIMS4 RIN2 RINL RINT1 RMND5B RNASE12 RNF123 RNF148 RNF175 RNF181 ROBO2 ROCK2 ROS1 RP1 RPGRIP1 RPH3AL RPL3L RPS7 RRM1 RSBN1 RTEL1 RTL3 RTN1 RUBCN RUNX1 RUSC2 RXFP2 RYR1 RYR2 RYR3 SACK1B SAGE1 SALL1 SAMD11 SAMD14 SAMD9 SART3 SATL1 SBF2 SBNO2 SCAF8 SCAMP4 SCAND1 SCAND3 SCD5 SCLT1 SCN10A SCN3A SCN5A SCN9A SCNN1D SCO1 SDK2 SEC14L6 SEC22B SEC23A SEC24A SEC24D SELE SEMA3G SEMA4C SEMA5B SERPINB13 SERPINB4 SETD1A SEZ6L2 SFTPD SGF29 SGSM1 SH3BP5 SH3PXD2A SH3TC1 SIGLEC1 SIGLEC10 SIGLEC12 SIGLEC8 SIGLECL1 SIN3A SIPA1L1 SIPA1L2 SIRPB1 SIRPD SKIC3 SLA SLAMF1 SLAMF7 SLC12A3 SLC12A5 SLC13A3 SLC15A2 SLC16A9 SLC17A8 SLC17A9 SLC18A1 SLC22A17 SLC22A24 SLC22A25 SLC22A9 SLC25A2 SLC25A34 SLC25A48 SLC26A9 SLC27A6 SLC29A1 SLC2A9 SLC35A3 SLC35D3 SLC38A8 SLC39A10 SLC40A1 SLC4A10 SLC4A7 SLC4A8 SLC6A11 SLC6A14 SLC6A18 SLC6A4 SLC7A10 SLC7A4 SLCO1A2 SLCO2A1 SLCO6A1 SLFN12L SLIT1 SMG7 SMIM3 SMOC2 SNAP47 SNCAIP SNRK SNRPA SNRPN SNTA1 SNTB1 SNX13 SNX30 SORBS2 SORL1 SOX17 SOX5 SPAG17 SPAM1 SPATA19 SPATA31F1 SPEF2 SPEG SPHKAP SPRED2 SPRR1A SPRR2F SREBF1 SREBF2 ST18 STAC STAU2 STK31 STOX1 STOX2 SUGP1 SULF1 SULT2B1 SUSD4 SVEP1 SYCP2L SYNGR1 SYT17 TACC2 TAF1C TAF3 TAGLN3 TANC1 TAPBPL TARS1 TAS1R2 TBC1D30 TBPL2 TBXA2R TCF4 TCP11X2 TDG TDRD1 TDRD5 TDRD9 TECPR2 TENM1 TENM2 TENM3 TENM4 TENT4B TENT5C TERT TESPA1 TEX101 TEX26 TEX35 TFAP2E TFEC TFRC TGFB2 TGFBI TGM3 THADA THBS2 THNSL1 THOP1 THSD7A THSD7B TICAM1 TIE1 TIMM50 TINAG TINAGL1 TLL1 TLR7 TMC5 TMEFF2 TMEM132D TMEM163 TMEM171 TMEM176B TMEM178B TMEM200A TMEM225 TMEM225B TMEM260 TMPRSS11E TMPRSS6 TMPRSS9 TNFRSF8 TNNT2 TNNT3 TNR TNRC6C TNXB TOM1L2 TONSL TOPORS TOX TP53 TPH2 TPK1 TPTE TRABD TRAF7 TRANK1 TRHR TRIM21 TRIM45 TRIM49B TRIML1 TRIML2 TRIO TRIP11 TRMT61B TRPC1 TRPM6 TRRAP TSC22D1 TSHZ1 TSHZ2 TSPAN2 TTC21A TTC21B TTC22 TTC24 TTC6 TTC9 TTLL9 TTN TXNDC16 TXNDC2 TXNRD3 UAP1 UBA7 UBASH3A UBQLN3 UBR1 UBR5 UGT2B10 UGT2B28 UNC13C UNC5A UNC5B UNC5D UNC79 UPK3B UPP1 URM1 USF3 USH1C USH2A USP20 USP31 USP34 USP44 USP45 USP53 USP54 USP6 USP6NL UTP20 VEGFC VIPR1 VIT VN1R2 VPS13B VPS35L VSTM1 VSTM4 VWA2 VWA3A VWA3B VWA8 WAS WASHC2C WASHC5 WBP2NL WDFY3 WDFY4 WDR49 WDR97 WFDC12 WNT7A WSCD1 WT1 WWC1 XIRP2 XKR3 XKR9 XYLB XYLT1 ZACN ZAR1L ZBBX ZC3HAV1L ZCCHC2 ZDBF2 ZDHHC11 ZDHHC23 ZFHX3 ZFHX4 ZFPM2 ZFR2 ZFYVE16 ZIC4 ZIK1 ZMYM3 ZNF197 ZNF208 ZNF227 ZNF234 ZNF239 ZNF251 ZNF28 ZNF343 ZNF354B ZNF398 ZNF41 ZNF500 ZNF527 ZNF534 ZNF551 ZNF554 ZNF559 ZNF563 ZNF568 ZNF569 ZNF598 ZNF624 ZNF662 ZNF682 ZNF729 ZNF749 ZNF780B ZNF799 ZNF814 ZNF827 ZNF831 ZNF865 ZNF99 ZSCAN10 ZWILCH
